Paper: PMC7061903
Gene lists read by software from the paper's tables and supplementary files (Rummagene). Names were converted to human gene symbols, whatever the organism studied; row order is not kept.

Column: Table_6.xlsx-Sheet1-Unnamed_1
Caption: than one mRNA, such as mre-miR-30c-5p, which was predicted to target 181 genes ( **Table S6**)  The target genes predicted for the differentially expressed miRNAs  Click here for additional data file
Genes (1440): AAK1, ABAT, ABCB9, ABHD17B, ABHD17C, ABTB2, ACBD3, ACO2, ACOX1, ACSBG1, ACSL1, ACTB, ACTC1, ACTN1, ACTR2, ACTR3, ACVR1, ACVR2A, ACVR2B, ADAM10, ADAM12, ADAM22, ADAMTS18, ADAMTS19, ADAMTS5, ADAMTSL1, ADCY2, ADCY5, ADGRB3, ADGRD1, ADGRG4, ADGRL2, ADGRL3, ADORA1, ADRB1, ADRB2, AEBP2, AFF1, AFF3, AGO1, AGO3, AGO4, AGPAT2, AGPAT3, AHCYL2, AIFM1, AIG1, AK5, AKAIN1, AKAP1, AKAP11, AKAP6, AKAP9, ALCAM, ALG9, ALX4, AMBRA1, AMD1, AMER1, AMFR, AMH, AMMECR1, AMMECR1L, AMPH, ANGPTL1, ANK1, ANKRD11, ANKRD12, ANKRD17, ANKRD26, ANKRD29, ANO3, ANO4, AP1G1, AP3D1, AP3M1, AP3S1, AP5S1, APP, APPBP2, AQP11, ARCN1, ARFGEF1, ARHGAP18, ARHGAP24, ARHGAP5, ARHGEF19, ARHGEF3, ARID1A, ARID2, ARID3A, ARID3B, ARIH1, ARK2C, ARL15, ARL4D, ARMCX2, ARPC3, ARPP21, ARRDC4, ASAP1, ASH1L, ASPA, ASPN, ASPNAT, ATF1, ATG4D, ATG7, ATMIN, ATOSA, ATP13A2, ATP2B1, ATP2B2, ATP6V1A, ATXN1, ATXN1L, ATXN7L1, AUTS2, B3GNT5, BAG5, BAIAP2, BAZ1A, BAZ1B, BAZ2B, BCAR1, BCL7B, BCL9L, BDNF, BEAN1, BEGAIN, BEND6, BEST4, BICC1, BICDL1, BICRA, BLMH, BLTP3A, BMAL2, BMP3, BNC2, BNIP3L, BRI3BP, BRSK2, BSN, BTBD3, BTG1, BTG2, C10orf88, C11orf24, C11orf68, C15orf61, C1QL3, C1QTNF7, C1orf52, C2orf42, C2orf69, C2orf72, C3orf80, C9orf152, CA10, CABCOCO1, CACNA1D, CACNA1G, CACNA2D1, CACNA2D3, CACNB2, CACUL1, CADM1, CALCA, CALD1, CAMSAP1, CAND1, CAPZB, CARNMT1, CAV3, CBFA2T3, CBL, CBLB, CBX3, CBX4, CCDC144A, CCDC149, CCDC152, CCDC178, CCDC43, CCDC68, CCDC73, CCDC85C, CCDC92, CCM2, CCN1, CCNJL, CCNT2, CCNY, CCSAP, CCSER1, CD164, CD2AP, CDC14A, CDC27, CDC42, CDC42EP2, CDC42SE2, CDH10, CDH11, CDH13, CDH20, CDH5, CDH8, CDK14, CDK5, CDK5R1, CDK8, CDYL, CEBPA, CELF6, CEP350, CEP55, CEP85L, CEP95, CERS2, CERS6, CERT1, CGA, CHD7, CHD9, CHEK1, CHPT1, CHST1, CIRSR, CITED2, CKAP4, CKAP5, CLCN2, CLCN3, CLCN5, CLCN7, CLDN11, CLDN6, CLDND1, CLIP1, CLN5, CLVS1, CLVS2, CMPK1, CNKSR3, CNOT2, CNOT4, CNOT8, CNTN5, CNTNAP5, COCH, COL10A1, COL12A1, COL24A1, COL4A5, COL9A3, COPS2, CORO1C, COTL1, CPEB3, CPPED1, CPSF4, CREB1, CREB3L2, CREB5, CRIM1, CRY2, CSF1, CSF2RA, CSGALNACT2, CSMD1, CSMD3, CSNK1G2, CSNK2A1, CSRNP3, CSRP1, CTBP2, CTDSPL2, CTNND2, CUL5, CUX2, CXXC4, CYB561A3, CYLD, CYP19A1, CYP3A5, CYRIB, DAAM2, DAB1, DAB2IP, DACH1, DCBLD2, DCP1A, DCUN1D2, DCUN1D4, DDA1, DDHD1, DDI2, DDIT4, DDX3X, DECR2, DEK, DENND5A, DENND5B, DEPDC5, DESI2, DGKB, DGKD, DGKH, DIPK2A, DIPK2B, DISP3, DLAT, DLC1, DLGAP1, DLL4, DMD, DMRT1, DMRT2, DNAJB6, DNAJC13, DNAJC6, DNAJC7, DND1, DOCK11, DOCK3, DOCK4, DOLPP1, DOT1L, DPP9, DPY19L4, DPYSL3, DR1, DTNA, DUSP1, DUSP10, DUSP16, DUSP5, DYNLL1, DYNLL2, DZIP1, E2F5, E2F7, EBF1, EBF2, EDARADD, EED, EFHC2, EFNA5, EGLN1, EHF, EIF1AX, EIF3J, EIF3M, EIF4B, EIF4E, EIF4E3, EIF4ENIF1, ELAVL2, ELF2, ELF5, ELFN2, ELMOD1, ELOC, ELOVL4, EMILIN2, EML1, EML6, EMP1, EMP2, EN2, ENC1, EPHA1, EPHA4, EPHA5, EPHA6, EPHA7, ERBB4, ERG, ERMP1, ERRFI1, ESCO1, ESRP1, ESRRA, ESRRG, ESS2, ETS2, ETV3, ETV5, EVC, EVX2, EXD2, EXTL3, EYA1, EZH1, EZH2, FAM117B, FAM120A, FAM13C, FAM222B, FAM78A, FAM81A, FASN, FAT2, FAT3, FAT4, FBRSL1, FBXL17, FBXO30, FBXO33, FBXW7, FCER1G, FEM1C, FERMT2, FGF10, FGF9, FGFR4, FHIP2A, FICD, FIGN, FIP1L1, FLRT2, FLRT3, FLT3, FMN2, FN1, FOS, FOSL2, FOXA1, FOXA2, FOXF1, FOXN3, FOXO1, FOXP1, FPGS, FRMD4A, FRMD4B, FRMPD4, FRS2, FRY, FRYL, FRZB, FSCN1, FURIN, FZD2, FZD4, FZD6, G0S2, G2E3, G6PD, GAB1, GABARAPL1, GABRA1, GABRA5, GABRB2, GAD2, GADD45G, GALNT1, GALNT7, GAP43, GAPVD1, GATA2, GATAD2A, GBX2, GCH1, GCLC, GDE1, GDF9, GDI2, GDNF, GDPD5, GFRA1, GIGYF2, GJA1, GLCCI1, GLI3, GLI4, GLRA2, GM2A, GMFB, GNG5, GOLIM4, GPATCH2, GPBP1, GPC5, GPC6, GPHN, GPM6A, GPN1, GPR137C, GPR158, GPR63, GPR85, GPX3, GRAMD2A, GRAMD2B, GRAMD4, GREM1, GREM2, GRHL1, GRID2, GRIK3, GRK5, GRK7, GTPBP1, H2AZ1, H2AZ2, HABP2, HAPLN1, HAS2, HCN1, HCN4, HDAC9, HECTD1, HELZ, HEPHL1, HEY2, HGF, HHIP, HIC2, HIF1A, HIGD1A, HIPK1, HIPK3, HMBOX1, HMGA2, HNRNPAB, HNRNPR, HNRNPU, HOMER1, HOXA10, HOXA13, HOXC8, HOXD12, HPS1, HS3ST1, HSPA12A, HSPA4L, HSPE1-MOB4, HSPH1, HTR4, HTRA3, HYCC1, IARS1, ICA1, IDE, IDH3A, IER5, IFRD1, IGF1, IGF2BP1, IGF2BP2, IGF2BP3, IKZF2, IKZF4, IL13, IL1RAPL1, IL6ST, IMMP1L, INHBA, INHBB, INPP4A, INSIG1, IPO8, IQSEC1, IRF2BP1, ITGA2, ITGA6, ITGB3, ITGB8, ITPK1, ITPRIPL2, IWS1, JAG1, JAK2, JARID2, JAZF1, JDP2, JMJD1C, JPH3, KANK1, KAT6B, KBTBD2, KBTBD8, KCNB2, KCND1, KCNH1, KCNH7, KCNJ11, KCNQ5, KCTD7, KCTD8, KDELR2, KDM5A, KIAA1217, KIAA1549L, KIF16B, KIF1B, KIF21A, KIF21B, KIF3B, KIF3C, KLF11, KLF2, KLF4, KLF5, KLF7, KLF8, KLF9, KLHDC8B, KLHL13, KLHL15, KLHL28, KLHL3, KLHL31, KMT2C, KMT5B, KPNA3, KRAS, L3MBTL3, LAMTOR3, LAPTM4B, LARGE1, LARP1B, LASP1, LBH, LCOR, LDHD, LEF1, LFNG, LHFPL3, LHX1, LHX8, LHX9, LIG3, LIMCH1, LIMK2, LIN28B, LINGO1, LIPE, LMNB1, LMO4, LMTK2, LNPEP, LNX2, LONRF3, LOXL4, LPP, LRCH2, LRIG1, LRIG3, LRP1B, LRRC10B, LRRC8D, LRRFIP2, LRRN1, LRRTM3, LSM14A, LSM14B, LYPLA1, LYVE1, MAB21L1, MACF1, MACO1, MAD2L1, MAFA, MAFK, MAML3, MAN1A1, MAN1A2, MAP1B, MAP2, MAP3K7, MAP3K9, MAP4K4, MAP7, MAPK6, MAPK9, MARCKS, MARK3, MBNL1, MBTD1, MCC, MCL1, MCTP1, MCU, MDN1, MECOM, MED24, MED26, MEF2D, MEGF9, MEOX2, MET, MEX3A, MFN2, MFSD6, MIB1, MIER3, MIGA1, MINPP1, MITF, MIX23, MLLT1, MLLT10, MMD, MMD2, MMP15, MN1, MNX1, MOB4, MON2, MORN4, MOS, MPHOSPH9, MPST, MRAS, MRGBP, MRPS25, MSANTD2, MSH6, MSI2, MSLN, MSX1, MSX2, MTCL1, MTCL3, MTF2, MTFR1L, MTMR12, MTMR2, MTSS2, MTUS2, MYBL1, MYCN, MYEF2, MYH10, MYO7B, MYRIP, MYT1, N4BP1, NACA, NACC2, NALF1, NAPG, NATD1, NAV1, NAXD, NBEA, NBEAL1, NBR1, NCAM2, NCBP3, NCK2, NCKAP5, NCOR1, NCS1, NDEL1, NDFIP1, NDNF, NDRG1, NDRG3, NEBL, NEGR1, NEK1, NETO1, NETO2, NEUROD1, NEXMIF, NFE2L1, NFIA, NFIB, NHLRC2, NHSL1, NIBAN2, NIPAL3, NIPBL, NLGN4X, NLK, NOG, NOL4, NOL4L, NOTCH2, NOVA1, NPAS3, NPNT, NPPC, NPR3, NPRL3, NR3C1, NR5A2, NRG1, NRXN1, NSD1, NSD2, NSG1, NSMF, NSUN3, NSUN5, NT5C2, NTF3, NTNG1, NTRK3, NUCKS1, NUDT11, NUP153, NUP50, NUTF2, NXPH1, NXT2, ODC1, OLFM1, OLFM2, ONECUT1, OPRL1, ORC5, OSBPL10, OSBPL3, OSBPL8, OSER1, OSR1, OSR2, OSTC, OSTM1, OTP, OTUD3, OTUD4, OTUD6B, PACRG, PAFAH1B1, PAFAH1B2, PALM2AKAP2, PALS1, PAN3, PANK1, PANK3, PAPOLG, PAPPA, PARD3B, PARP8, PATZ1, PAX2, PAX3, PBX3, PCDH10, PCDH20, PCDH8, PCDH9, PCDHA4, PCGF3, PCNX1, PDCD11, PDCD4, PDE12, PDE3B, PDE4B, PDE7B, PDIK1L, PDLIM5, PDPR, PDSS1, PDSS2, PEDS1, PEDS1-UBE2V1, PELI2, PER2, PEX26, PGAP1, PGAP3, PHACTR3, PHF19, PHF20, PHF20L1, PHF21A, PHLDA1, PHYHIPL, PIAS2, PIAS4, PIEZO1, PIEZO2, PIGA, PIM1, PIP4K2A, PIP4P2, PIP5K1C, PITPNB, PITPNM3, PKD1, PLAG1, PLCB1, PLCE1, PLCL1, PLCL2, PLP1, PLPP2, PLPPR5, PLSCR4, PLXNA2, PLXNA4, PMP22, POGK, POLR3E, POU2F1, POU3F3, PPARGC1A, PPFIA1, PPFIA2, PPFIBP2, PPM1A, PPM1D, PPM1E, PPM1H, PPM1L, PPP2R5E, PPP3CA, PPP4R1, PPP4R2, PPP4R3B, PPP6C, PPP6R3, PPT2, PPTC7, PRDM1, PRELID3B, PRKAA1, PRKAB2, PRKCE, PRLR, PROK2, PROX1, PRP4K, PRPF38A, PRPF38B, PRPF4, PRSS12, PRUNE1, PSAT1, PSEN1, PSME3, PSPC1, PTBP1, PTBP2, PTCH1, PTGS2, PTHLH, PTK2, PTP4A1, PTPN1, PTPN13, PTPN23, PTPN4, PTPRG, PTPRJ, PTPRK, PTPRT, PURB, PXK, PYURF, RAB11A, RAB11FIP3, RAB11FIP5, RAB12, RAB15, RAB1A, RAB21, RAB39B, RAB3C, RAB4A, RAB5A, RAB5B, RAB7A, RAB9B, RABGAP1L, RAC1, RAD23B, RANBP9, RAP1B, RAP2C, RAPGEF4, RASD1, RASD2, RASEF, RASGEF1B, RASSF2, RASSF8, RB1CC1, RBBP4, RBBP6, RBBP7, RBBP8NL, RBFOX1, RBM24, RBM25, RBM38, RBMS1, RBPJ, RC3H1, RCN2, RDH10, REEP1, RELCH, RELN, RELT, RERE, RET, RETSAT, REV1, RFLNB, RFX3, RFX4, RGS19, RHOBTB1, RILPL1, RIMOC1, RIMS2, RIMS4, RIN2, RIOX2, RIT2, RMND5A, RND3, RNF11, RNF14, RNF146, RNF152, RNF207, RNF220, RNF26, RNF38, RNF41, RNFT2, ROBO1, ROCK2, RORA, RORB, RPRD1B, RPS6KA2, RPUSD1, RRAS2, RRBP1, RRM1, RSBN1, RSPO2, RTN1, RTN4, RTN4RL2, RUNX1T1, RWDD3, RYR3, SACK1B, SALL4, SASH1, SASS6, SAXO1, SCML2, SCN1A, SCN2A, SCN3A, SCN8A, SCOC, SEC16A, SEC24D, SEH1L, SEL1L, SEMA6A, SERBP1, SERP1, SERTAD4, SESTD1, SETD3, SETD7, SETD9, SFI1, SFMBT1, SFXN2, SGCE, SGK1, SGK3, SGMS1, SGSM2, SH3GL2, SH3PXD2A, SHANK2, SHANK3, SHCBP1, SHOX, SIAH1, SIAH2, SIK2, SIM1, SIN3A, SINHCAF, SIRAL1, SIRT1, SIX3, SKIDA1, SKP1, SLAIN1, SLAIN2, SLC10A7, SLC12A2, SLC12A5, SLC17A6, SLC1A1, SLC1A2, SLC25A24, SLC25A46, SLC27A6, SLC2A12, SLC30A4, SLC30A7, SLC35F1, SLC38A4, SLC38A7, SLC39A10, SLC39A11, SLC39A9, SLC41A2, SLC44A1, SLC4A10, SLC4A4, SLC6A1, SLC6A15, SLC6A5, SLC7A10, SLC7A11, SLC8A1, SLC9A6, SLCO3A1, SLIT2, SLITRK2, SMAD1, SMAD2, SMAD3, SMAD5, SMAP1, SMARCA1, SMARCA5, SMARCD1, SMARCE1, SMG5, SNAP25, SNAP91, SNCAIP, SNCB, SNIP1, SNX1, SNX11, SNX12, SNX16, SNX18, SNX30, SOBP, SOCS1, SOCS2, SOCS3, SOCS5, SOCS6, SOS2, SOWAHA, SOWAHC, SOX11, SOX13, SOX4, SOX5, SOX6, SOX8, SOX9, SP2, SP4, SPAG1, SPATA2, SPOCK3, SPRED1, SPRED2, SPSB1, SPTLC1, SRGAP2, SRGAP3, SRI, SRL, SRP72, SRRM4, SRSF11, SRSF6, SRSF9, SSBP2, SSR1, SSU72, ST18, ST8SIA4, STAC, STAG1, STAMBP, STAU2, STC1, STC2, STK10, STK26, STK38, STK4, STMN1, STOX2, STRN, STX12, STX17, STXBP5, STXBP6, SUB1, SUCO, SUDS3, SULT4A1, SUMO1, SURF4, SVEP1, SVOP, SYNCRIP, SYNDIG1, SYNE2, SYNGR2, SYNJ1, SYNRG, SYT1, SYT10, SYT4, TAB3, TACC1, TAF15, TAF5L, TAF7L, TAFA2, TAGLN2, TAOK1, TAOK3, TAP1, TBC1D20, TBC1D22B, TBL1X, TBL1Y, TBL3, TBP, TBX5, TCF12, TCF7L2, TCFL5, TCIM, TCIRG1, TCTN3, TDG, TECPR1, TECTA, TENM1, TENT4A, TENT4B, TENT5A, TET2, TFDP1, TFRC, TGFA, TGFBR1, TGFBR3, TGFBRAP1, THAP1, THBS1, THRAP3, THRB, TIAM2, TIGD6, TIMP4, TJP1, TLCD3A, TLCD3B, TLE1, TLL2, TLX1, TM6SF1, TMED2, TMEM11, TMEM167A, TMEM170B, TMEM178A, TMEM178B, TMEM184B, TMEM201, TMEM255A, TMEM33, TMEM65, TMEM68, TMEM94, TMTC4, TNIK, TNKS, TNPO1, TNRC6B, TOMM70, TOR2A, TP53INP1, TP53INP2, TPBG, TPD52, TPD52L2, TPD52L3, TRIM2, TRIM71, TRIP11, TRPS1, TRRAP, TSC22D2, TSHZ3, TSR1, TTBK1, TTBK2, TTLL7, TUBB2A, TUBB6, TWF1, UBE2D1, UBE2D3, UBE2F, UBE2I, UBE2J1, UBE2O, UBE2Q2, UBE2QL1, UBE2R2, UBE2V1, UBE2W, UBE3C, UBN1, UBN2, UBQLN1, UGCG, UGT8, UNC13C, UNC5C, UNC5D, UNC80, UNG, UNKL, UPF1, UPF2, USP10, USP14, USP15, USP2, USP24, USP47, USP49, USP7, UST, UTP15, UTRN, VAPA, VAPB, VAV3, VDAC2, VDR, VEGFA, VEZF1, VGLL2, VGLL3, VHL, VIM, VLDLR, VPS26A, VPS35, VPS4B, VSTM4, VTI1B, WAPL, WASF1, WDFY1, WDFY4, WDR1, WDR20, WDR43, WDR82, WDR91, WIF1, WNK1, WNT4, WT1, WWC1, XKR6, XYLT1, YES1, YTHDF2, YWHAG, YWHAH, YWHAQ, ZBED4, ZBTB1, ZBTB10, ZBTB16, ZBTB20, ZBTB33, ZBTB37, ZBTB39, ZBTB44, ZBTB5, ZCCHC14, ZCCHC2, ZCCHC3, ZEB1, ZEB2, ZFAND2B, ZFAND3, ZFAND5, ZFHX4, ZFP36L2, ZFPM2, ZHX1, ZIC1, ZIK1, ZKSCAN8, ZMAT3, ZMYND11, ZNF135, ZNF180, ZNF207, ZNF24, ZNF282, ZNF292, ZNF354C, ZNF385B, ZNF391, ZNF394, ZNF512B, ZNF532, ZNF544, ZNF584, ZNF618, ZNF654, ZNF74, ZNF827, ZRANB1, ZSWIM3, ZSWIM6, ZYX
